Paper: PMC8138796
Source: Rummagene, which extracts columns of genes from supplementary tables. Genes are given as human symbols even where the study used another organism, and not in the table's order.

Column: supplementary_materials_bbaa053.docx-0-TF
Caption: them have very low Z-scores, suggesting that the distribution of Z-score is extremely imbalanced (**Supplementary Figure 1**)  Click here for additional data file
Genes (8): ESRRB, HNF1B, NFATC2, NFIX, NFYA, POU5F1, SOX5, TWIST1
